Source: Rummagene, which extracts columns of genes from supplementary tables. Genes are given as human symbols even where the study used another organism, and not in the table's order.

Genes (8): EXO1, GAPDH, H6PD, PC, PDP1, PHKA2, SDHD, TKT
Column: rsif20200656.nxml--enzyme
Caption: of post-translational regulation in glycolysis and the PPP, either allosterically or through chemical modification (**table 1**)  The set of enzymes found to be regulated in all analyses along with the associated pathway, the concentration control coefficient, C jn~, of the reaction summed over all metabolites before any regulation is applied, the method predicting the regulation and the experimental evidence from the literature for predicted regulation. Abbreviations are the same as in figures 1 and 3. The conditions used in the modelling are described in the Methods section (Metabolic Models). PC is pyruvate carboxylase and FBP is fructose bisphosphatase; both are observed to be regulated in gluconeogenesis (electronic supplementary material, table S4)HEX1PFKGAPDPGKPYKPYRt2mPDHG6PDHPGLTKTPCmodelled and known to be regulated but not observedPGMFBP

Paper: PMC7653389
